Paper: PMC10834586
Source: Rummagene, which extracts columns of genes from supplementary tables. Genes are given as human symbols even where the study used another organism, and not in the table's order.

Column: 18_2024_5120_MOESM1_ESM.xlsx-SDSA_SA-Gene_names
Genes (19): DPYSL2 HSPA9 ATP1A3 GAPDH VDAC1 ACTB TUBB4A PKM PPP2R1A TUBA1A SEPTIN11 CFL1 PLP1 CALML5 FABP5 TUBB UPP2 ENO1 SYN2
